Paper: PMC12675238 (part 2 of 2)
Source: Rummagene, which extracts columns of genes from supplementary tables. Genes are given as human symbols even where the study used another organism, and not in the table's order.

Column: Table1.xlsx-Mitophagy_Ion_Channel-Gene_Symbol_1
Genes (2033): A2M, ABAT, ABCA1, ABCB1, ABCB11, ABCB6, ABCB8, ABCC1, ABCC2, ABCC6, ABCC8, ABCC9, ABCG2, ACADVL, ACAN, ACAT1, ACE, ACE2, ACHE, ACO1, ACP1, ACP3, ACP5, ACTA1, ACTB, ACTC1, ACTN1, ACTN2, ACTN3, ACVRL1, ADA, ADAM17, ADAR, ADARB1, ADCY1, ADCY10, ADCY2, ADCY3, ADCY5, ADCY8, ADCY9, ADCYAP1, ADD1, ADIPOQ, ADM, ADORA1, ADORA2A, ADPRH, ADRA1A, ADRA1B, ADRA2A, ADRB1, ADRB2, ADRB3, AFG3L2, AFP, AGER, AGFG1, AGK, AGRN, AGT, AGTR1, AHCY, AHCYL1, AHNAK, AIF1, AIFM1, AKAP1, AKAP13, AKAP5, AKAP6, AKAP7, AKAP9, AKR1A1, AKR1B1, AKT1, AKT3, ALAD, ALB, ALDH2, ALDOA, ALG10, ALG10B, ALOX12, ALOX15, ALOX15B, ALOX5, ALPL, ALPP, AMBP, AMIGO1, ANK1, ANK2, ANK3, ANKRD1, ANKRD36C, ANO1, ANO10, ANO2, ANO3, ANO4, ANO5, ANO6, ANO7, ANO8, ANO9, ANXA1, ANXA2, ANXA3, ANXA4, ANXA5, ANXA6, ANXA7, AOC1, AOC3, APAF1, APC, APEX1, APOA1, APOE, APOL1, APP, AQP1, AQP10, AQP11, AQP12A, AQP2, AQP3, AQP4, AQP5, AQP6, AQP7, AQP8, AQP9, AR, ARAF, ARF1, ARF6, ARG1, ARNT, ARRB1, ARRB2, ARSA, ARSH, ASIC1, ASIC2, ASIC3, ASIC4, ASIC5, ASL, ASPH, ASS1, ATF4, ATM, ATOX1, ATP10A, ATP10B, ATP10D, ATP11A, ATP11B, ATP11C, ATP12A, ATP13A1, ATP13A2, ATP13A3, ATP13A4, ATP13A5, ATP1A1, ATP1A2, ATP1A3, ATP1A4, ATP1B1, ATP1B2, ATP1B3, ATP2A1, ATP2A2, ATP2A3, ATP2B1, ATP2B2, ATP2B3, ATP2B4, ATP2C1, ATP2C2, ATP4A, ATP4B, ATP5F1A, ATP5F1B, ATP5F1C, ATP5F1D, ATP5F1E, ATP5MC1, ATP5MC2, ATP5MC3, ATP5MF, ATP5PB, ATP5PF, ATP5PO, ATP6AP1, ATP6V0A1, ATP6V0A2, ATP6V0A4, ATP6V0B, ATP6V0C, ATP6V0D1, ATP6V0D2, ATP6V0E1, ATP6V0E2, ATP6V1A, ATP6V1B1, ATP6V1B2, ATP6V1C1, ATP6V1C2, ATP6V1D, ATP6V1E1, ATP6V1E2, ATP6V1F, ATP6V1G1, ATP6V1G2, ATP6V1G3, ATP6V1H, ATP7A, ATP7B, ATP8A1, ATP8A2, ATP8B1, ATP8B2, ATP8B3, ATP8B4, ATP9A, ATP9B, ATXN2, ATXN3, AVPR2, B2M, BACE1, BAK1, BAX, BCHE, BCKDHA, BCKDHB, BCL2, BCL2L1, BCS1L, BDKRB2, BDNF, BEST1, BEST2, BEST3, BEST4, BGLAP, BID, BIN1, BLVRB, BLZF1, BMP1, BMP2, BMP6, BMP7, BMPR2, BPIFA1, BRAF, BRCA1, BRCA2, BSG, BSND, BST2, BTBD10, BTK, C17orf107, C1QBP, C8orf44-SGK3, CA1, CA12, CA2, CA3, CA4, CA9, CABP1, CABP2, CABP4, CACHD1, CACNA1A, CACNA1B, CACNA1C, CACNA1D, CACNA1E, CACNA1F, CACNA1G, CACNA1H, CACNA1I, CACNA1S, CACNA2D1, CACNA2D2, CACNA2D3, CACNA2D4, CACNB1, CACNB2, CACNB3, CACNB4, CACNG1, CACNG2, CACNG3, CACNG4, CACNG5, CACNG6, CACNG7, CACNG8, CAD, CALB1, CALB2, CALCA, CALCRL, CALHM1, CALHM2, CALHM3, CALHM4, CALHM5, CALHM6, CALM1, CALM2, CALM3, CALML3, CALR, CALU, CAMK2A, CAMK2B, CAMK2D, CAMK2G, CAMK4, CAMKK2, CAMP, CANT1, CANX, CAPN1, CAPN2, CAPN3, CAPNS1, CARS1, CASK, CASP1, CASP3, CASP8, CASP9, CASQ1, CASQ2, CASR, CAST, CAT, CATSPER1, CATSPER2, CATSPER3, CATSPER4, CATSPERB, CATSPERD, CATSPERE, CATSPERG, CATSPERZ, CAV1, CAV2, CAV3, CBARP, CBL, CBS, CCDC47, CCDC51, CCK, CCKBR, CCL2, CCL20, CCL3, CCL5, CCND1, CCR1, CCR5, CCS, CCT8L2, CD36, CD38, CD4, CD40LG, CD79A, CDC25C, CDC42, CDH1, CDH2, CDH23, CDH3, CDH5, CDK1, CDK2, CDK4, CDK5, CDKL5, CDKN1A, CDKN1B, CDKN2A, CDKN3, CDO1, CEACAM3, CFH, CFTR, CGB5, CHAT, CHERP, CHGA, CHGB, CHP1, CHRFAM7A, CHRM1, CHRM2, CHRM3, CHRM4, CHRM5, CHRNA1, CHRNA10, CHRNA2, CHRNA3, CHRNA4, CHRNA5, CHRNA6, CHRNA7, CHRNA9, CHRNB1, CHRNB2, CHRNB3, CHRNB4, CHRND, CHRNE, CHRNG, CHUK, CIB1, CIB2, CIB3, CIB4, CISH, CKB, CKM, CKMT1B, CLCA1, CLCA2, CLCA4, CLCC1, CLCF1, CLCN1, CLCN2, CLCN3, CLCN4, CLCN5, CLCN6, CLCN7, CLCNKA, CLCNKB, CLDN1, CLDN10, CLDN15, CLDN16, CLDN17, CLDN19, CLDN2, CLDN3, CLDN4, CLDN8, CLIC1, CLIC2, CLIC3, CLIC4, CLIC5, CLIC6, CLN3, CLNS1A, CNBP, CNDP1, CNGA1, CNGA2, CNGA3, CNGA4, CNGB1, CNGB3, CNKSR3, CNNM2, CNNM4, CNR1, CNTF, CNTN2, CNTNAP1, CNTNAP2, COCH, COL1A1, COL1A2, COL3A1, COLQ, COMMD1, COMP, COMT, CP, CPQ, CPS1, CPT1A, CPT2, CRACR2A, CRACR2B, CRB1, CRBN, CREB1, CREBBP, CRH, CRHR1, CRP, CRYAA, CRYAB, CS, CSF1, CSK, CSN1S1, CSN2, CSNK2A1, CSNK2A2, CSNK2B, CTNNB1, CTNS, CTSB, CTSC, CTSD, CTSG, CTSK, CTTN, CUBN, CUL3, CUTC, CXADR, CXCL12, CXCL8, CXCR4, CYB5A, CYBA, CYBB, CYCS, CYP11A1, CYP11B1, CYP11B2, CYP17A1, CYP19A1, CYP1A1, CYP1A2, CYP20A1, CYP21A2, CYP24A1, CYP27B1, CYP2B6, CYP2C19, CYP2C8, CYP2C9, CYP2D6, CYP2E1, CYP2R1, CYP3A4, CYP3A5, CYP51A1, CYREN, DAG1, DBH, DBT, DCD, DDB1, DDX3X, DEFB4A, DERL1, DES, DGKQ, DLG1, DLG2, DLG4, DLGAP4, DMD, DMP1, DMPK, DNAH8, DNAJA1, DNAJB12, DNAJC5, DNASE1, DNM1, DNM1L, DNM2, DNM3, DNMT1, DNMT3A, DOK7, DPP10, DPP3, DPP6, DPYSL2, DRD1, DRD2, DRD3, DRD4, DRG1, DSC2, DSG1, DSG2, DSP, DSPP, DUSP19, DUSP3, DYSF, ECEL1, EDN1, EDN2, EDN3, EDNRA, EDNRB, EEF1A1, EEF2, EEF2K, EFCAB9, EFHC1, EGF, EGFR, EGLN1, EGR1, EHD1, EHHADH, EHMT2, EIF2AK2, EIF2AK3, ELANE, ELN, EMD, ENG, ENKUR, ENO1, ENO2, ENPP1, ENSA, EPAS1, EPB41, EPB41L1, EPHA3, EPHB4, EPHX1, EPHX2, EPO, EPRS1, EPX, ERBB2, ERG, ESR1, ESRRB, ESYT1, ESYT2, ETFB, ETFDH, EWSR1, EYA1, EZR, F10, F12, F13A1, F2, F2R, F2RL1, F3, F5, F7, F8, F9, FAAH, FABP12, FAM131B, FARSB, FAS, FASLG, FASN, FBN1, FBN2, FBP2, FECH, FGA, FGB, FGF1, FGF10, FGF12, FGF13, FGF14, FGF2, FGF23, FGFR1, FGFR2, FGFR3, FH, FKBP1A, FKBP1B, FKBP4, FLG, FLNA, FLNC, FMR1, FN1, FOS, FOXP3, FTCD, FTH1, FTL, FTMT, FURIN, FXN, FXYD1, FXYD2, FXYD3, FXYD4, FXYD5, FXYD6, FXYD6-FXYD2, FXYD7, FYN, G3BP1, G6PC1, G6PD, GAA, GABARAP, GABBR1, GABBR2, GABRA1, GABRA2, GABRA3, GABRA4, GABRA5, GABRA6, GABRB1, GABRB2, GABRB3, GABRD, GABRE, GABRG1, GABRG2, GABRG3, GABRP, GABRQ, GABRR1, GABRR2, GABRR3, GAD1, GAD2, GAL, GALNS, GALNT3, GALR2, GAPDH, GARS1, GAS6, GAST, GATA4, GATM, GBA1, GCA, GCG, GCH1, GCK, GCLC, GDF2, GDNF, GEM, GFAP, GFPT1, GGT1, GH1, GHRL, GIGYF2, GJA1, GJA10, GJA3, GJA4, GJA5, GJA8, GJA9, GJB1, GJB2, GJB3, GJB4, GJB5, GJB6, GJB7, GJC1, GJC2, GJC3, GJD2, GJD3, GJD4, GJE1, GK, GLE1, GLMN, GLO1, GLP1R, GLRA1, GLRA2, GLRA3, GLRB, GLS, GLUD1, GLUL, GMPPB, GNA11, GNAI1, GNAI3, GNAO1, GNAQ, GNAS, GNB1, GNB2, GNB3, GNB5, GNG12, GNG2, GNG3, GNG4, GNGT2, GNRH1, GOPC, GP1BA, GPD1, GPD1L, GPHN, GPHRA, GPHRB, GPI, GPR35, GPR68, GPRC6A, GRB10, GRIA1, GRIA2, GRIA3, GRIA4, GRID1, GRID2, GRIK1, GRIK2, GRIK3, GRIK4, GRIK5, GRIN1, GRIN2A, GRIN2B, GRIN2C, GRIN2D, GRIN3A, GRIN3B, GRINA, GRK2, GRM1, GRM2, GRM3, GRM4, GRM5, GRM6, GRM7, GRP, GSK3B, GSN, GSR, GSTM2, GSTM3, GSTO1, GSTP1, GTF3A, GUCA1A, GUCA1B, GUCA1C, GUCA2A, GUCA2B, GUCY2C, GUCY2D, GUK1, GUSB, GZMB, HADH, HADHA, HAMP, HAX1, HBA1, HBB, HBEGF, HBG2, HCN1, HCN2, HCN3, HCN4, HCRT, HCRTR1, HDAC1, HDAC9, HEPACAM, HEPH, HFE, HGF, HIF1A, HIF1AN, HINT1, HK2, HLA-B, HLA-DRB1, HMGB1, HMGCL, HMGCR, HMOX1, HMOX2, HNF1A, HNF1B, HNF4A, HOMER1, HPCA, HPCAL4, HPRT1, HPX, HRAS, HRC, HRH1, HRH2, HSD11B2, HSD17B10, HSF1, HSP90AA1, HSP90B1, HSPA1A, HSPA4, HSPA5, HSPA8, HSPA9, HSPB1, HSPD1, HSPG2, HTN3, HTR1A, HTR2A, HTR2C, HTR3A, HTR3B, HTR3C, HTR3D, HTR3E, HTR4, HTT, HVCN1, IAPP, IARS1, IBSP, ICAM1, IDH1, IDH2, IDUA, IFNA2, IFNG, IGF1, IGF2, IKZF1, IL10, IL13, IL16, IL18, IL1A, IL1B, IL1R1, IL2, IL2RA, IL2RB, IL3, IL4, IL5, IL6, IL9, IMMT, IMPA1, IMPA2, INS, INSR, INTS2, INVS, IQGAP1, IRS1, IRS2, ITGA2, ITGA4, ITGA5, ITGAL, ITGAM, ITGAV, ITGB1, ITGB2, ITGB3, ITGB4, ITIH1, ITIH4, ITPR1, ITPR2, ITPR3, IVD, IVL, JAK2, JPH1, JPH2, JPH3, JPH4, JSRP1, JUN, JUP, KARS1, KCMF1, KCNA1, KCNA10, KCNA2, KCNA3, KCNA4, KCNA5, KCNA6, KCNA7, KCNAB1, KCNAB2, KCNAB3, KCNB1, KCNB2, KCNC1, KCNC2, KCNC3, KCNC4, KCND1, KCND2, KCND3, KCNE1, KCNE2, KCNE3, KCNE4, KCNE5, KCNF1, KCNG1, KCNG2, KCNG3, KCNG4, KCNH1, KCNH2, KCNH3, KCNH4, KCNH5, KCNH6, KCNH7, KCNH8, KCNIP1, KCNIP2, KCNIP3, KCNIP4, KCNJ1, KCNJ10, KCNJ11, KCNJ12, KCNJ13, KCNJ14, KCNJ15, KCNJ16, KCNJ18, KCNJ2, KCNJ3, KCNJ4, KCNJ5, KCNJ6, KCNJ8, KCNJ9, KCNK1, KCNK10, KCNK12, KCNK13, KCNK15, KCNK16, KCNK17, KCNK18, KCNK2, KCNK3, KCNK4, KCNK5, KCNK6, KCNK7, KCNK9, KCNMA1, KCNMB1, KCNMB2, KCNMB3, KCNMB4, KCNN1, KCNN2, KCNN3, KCNN4, KCNQ1, KCNQ2, KCNQ3, KCNQ4, KCNQ5, KCNS1, KCNS2, KCNS3, KCNT1, KCNT2, KCNU1, KCNV1, KCNV2, KCTD1, KCTD10, KCTD11, KCTD12, KCTD15, KCTD17, KCTD18, KCTD2, KCTD3, KCTD5, KCTD7, KCTD9, KIT, KL, KLHL3, KLK11, KLK3, KNG1, KRAS, KRIT1, KRT18, LALBA, LAMP1, LAMP2, LAP3, LASP1, LATS2, LBR, LCK, LCN2, LDHA, LDLR, LEP, LETM1, LGI1, LHFPL5, LIN7A, LIN7B, LIPT2, LITAF, LMNA, LNX1, LOX, LPO, LRP2, LRP4, LRRC26, LRRC38, LRRC52, LRRC55, LRRC8A, LRRC8B, LRRC8C, LRRC8D, LRRC8E, LTA4H, LTBP1, LTBP2, LTF, LYN, LYNX1, MAGED2, MAGI1, MAGI3, MAGT1, MAIP1, MAOA, MAOB, MAP2K1, MAP4K4, MAP4K5, MAPK1, MAPK10, MAPK14, MAPK3, MAPK8, MAPT, MARCKS, MASP2, MATN1, MB, MBL2, MBP, MC1R, MC2R, MC4R, MCOLN1, MCOLN2, MCOLN3, MCU, MCUB, MDH2, MDM2, MECP2, MFSD8, MICU1, MICU2, MICU3, MIF, MINK1, MIP, MLC1, MLH1, MLKL, MLST8, MMGT1, MMP1, MMP12, MMP13, MMP2, MMP3, MMP7, MMP8, MMP9, MPO, MPV17, MPZ, MRS2, MS4A1, MSN, MSRA, MT-CO1, MT-CYB, MT1G, MT2A, MT4, MTF1, MTHFD2, MTHFR, MTMR6, MTOR, MUC1, MUC2, MUC5AC, MUSK, MYBPC1, MYBPC3, MYC, MYH11, MYH14, MYH6, MYH7, MYH9, MYL2, MYLK, MYO7A, MYOCD, MYOG, NAGLU, NALCN, NALF1, NALF2, NAV1, NCALD, NCAM1, NCS1, NDFIP1, NDFIP2, NDRG1, NDUFS4, NEDD4, NEDD4L, NEU1, NEUROD1, NF1, NFASC, NFATC1, NFATC2, NFE2L2, NFKB1, NGF, NHERF1, NHERF2, NHERF4, NIPAL4, NISCH, NKX2-1, NKX2-5, NLRP3, NME1, NNAT, NOS1, NOS1AP, NOS2, NOS3, NOTCH1, NOTCH2, NOTCH3, NOX1, NOX5, NPFF, NPPA, NPPB, NPPC, NPR3, NPY, NPY2R, NQO1, NR1H2, NR1I2, NR1I3, NR3C1, NR3C2, NRCAM, NRXN1, NSF, NTF3, NTRK1, NTRK2, NTS, NUDT3, NUDT5, NUDT9, NUP214, NUP93, OCA2, OCM2, OCRL, OGDH, OPN4, OPRD1, OPRK1, OPRL1, OPRM1, ORAI1, ORAI2, ORAI3, OSTM1, OTC, OTOF, OTOP1, OTOP2, OXA1L, OXSR1, OXT, OXTR, P2RX1, P2RX2, P2RX3, P2RX4, P2RX5, P2RX6, P2RX7, P2RY1, P2RY12, P2RY2, P2RY4, P2RY6, P4HB, PACC1, PACS1, PACS2, PAH, PAM, PANX1, PANX2, PANX3, PARK7, PARP1, PATJ, PCDH15, PCDH19, PCNA, PCSK1, PCSK2, PCSK9, PDCD10, PDCD6, PDE2A, PDE3A, PDE3B, PDE4A, PDE4D, PDE5A, PDGFB, PDGFRB, PDHA1, PDLIM5, PDP1, PDPK1, PDPN, PDX1, PDYN, PDZD11, PDZK1, PECAM1, PENK, PEX10, PEX12, PEX2, PEX5L, PHB1, PHEX, PHPT1, PICK1, PIEZO1, PIEZO2, PIK3C2A, PIK3CA, PIK3CB, PIK3CD, PIK3CG, PIK3R1, PIKFYVE, PIRT, PITPNM1, PITPNM3, PITX2, PKD1, PKD1L1, PKD1L2, PKD1L3, PKD2, PKD2L1, PKD2L2, PKDREJ, PKHD1, PKLR, PKM, PKP2, PLA2G1B, PLA2G2A, PLA2G4A, PLA2G6, PLAT, PLAUR, PLCB1, PLCB2, PLCB3, PLCB4, PLCD1, PLCG1, PLCZ1, PLG, PLN, PLOD1, PLP2, PLSCR1, PLSCR3, PLVAP, PMM2, PMS2, PNKD, PNOC, PNP, POLB, POLG, POLR2A, POLR3A, POMC, POMP, PON1, POR, PPA1, PPARA, PPARG, PPARGC1A, PPEF1, PPIG, PPM1A, PPM1B, PPM1G, PPM1K, PPP1CA, PPP1R9B, PPP2CA, PPP3CA, PPP3CB, PPP3R1, PPP3R2, PPP5C, PRDX6, PRF1, PRKAA1, PRKAA2, PRKACA, PRKAG2, PRKAR1A, PRKAR2A, PRKCA, PRKCB, PRKCD, PRKCE, PRKCZ, PRKD1, PRKDC, PRKG1, PRKG2, PRKN, PRL, PRMT5, PRNP, PROC, PRPH2, PRRT2, PRSS8, PRUNE1, PSEN1, PSEN2, PSMC4, PTEN, PTGER2, PTGIS, PTGS1, PTGS2, PTH, PTH1R, PTHLH, PTK2, PTK2B, PTPA, PTPN1, PTPN11, PTPN3, PTPN6, PTPRA, PTPRB, PTPRC, PTPRE, PTPRU, PTS, PVALB, PXN, QDPR, RAB11B, RAB3GAP1, RAB5A, RAB6A, RABEP1, RAC1, RACK1, RAF1, RANBP2, RANGRF, RAPGEF3, RAPGEF4, RAPSN, RASA1, RBM20, RCN2, RCVRN, RDX, RECK, RELA, REM1, REN, REST, RET, RGN, RGS2, RGS4, RGS7, RHAG, RHBG, RHCG, RHD, RHO, RHOA, RHOD, RIMBP2, RIMS1, RIPK1, RIPK3, RNASE1, RNF207, RNF7, ROCK1, RPL5, RPS27A, RPS6KA3, RRAD, RUNX1, RYR1, RYR2, RYR3, S100A1, S100A10, S100A12, S100A13, S100A2, S100A4, S100A6, S100A8, S100A9, S100B, S100G, SAFB, SARAF, SARS2, SCD, SCG5, SCLT1, SCN10A, SCN11A, SCN1A, SCN1B, SCN2A, SCN2B, SCN3A, SCN3B, SCN4A, SCN4B, SCN5A, SCN7A, SCN8A, SCN9A, SCNM1, SCNN1A, SCNN1B, SCNN1D, SCNN1G, SCO2, SCT, SDHA, SDHB, SEC61A1, SEC61B, SEC61G, SEC62, SEC63, SELE, SELENON, SELL, SELP, SEMA3A, SEMA3B, SERPINA1, SERPINC1, SERPINE1, SESTD1, SETD2, SFTPB, SFTPC, SGCB, SGCE, SGK1, SGK2, SGK3, SHANK3, SHC1, SHH, SIGMAR1, SIK2, SKIC2, SLC11A1, SLC11A2, SLC12A1, SLC12A2, SLC12A3, SLC12A4, SLC12A5, SLC12A6, SLC12A7, SLC13A2, SLC14A1, SLC15A1, SLC15A2, SLC16A1, SLC17A3, SLC17A5, SLC17A6, SLC17A7, SLC17A8, SLC18A2, SLC1A1, SLC1A2, SLC1A3, SLC1A4, SLC1A5, SLC1A6, SLC1A7, SLC20A1, SLC20A2, SLC22A1, SLC22A15, SLC22A2, SLC22A4, SLC22A5, SLC22A6, SLC22A7, SLC22A8, SLC23A2, SLC24A1, SLC24A2, SLC24A3, SLC24A4, SLC24A5, SLC25A10, SLC25A13, SLC25A14, SLC25A23, SLC25A27, SLC25A3, SLC25A4, SLC26A2, SLC26A3, SLC26A4, SLC26A5, SLC26A6, SLC26A7, SLC26A8, SLC26A9, SLC2A1, SLC2A2, SLC2A4, SLC30A1, SLC30A10, SLC30A2, SLC30A3, SLC30A4, SLC30A5, SLC30A6, SLC30A7, SLC30A8, SLC30A9, SLC31A1, SLC34A1, SLC34A2, SLC34A3, SLC38A1, SLC38A2, SLC39A1, SLC39A14, SLC39A2, SLC39A3, SLC39A4, SLC39A6, SLC39A7, SLC39A8, SLC39A9, SLC40A1, SLC41A1, SLC41A2, SLC4A1, SLC4A10, SLC4A11, SLC4A2, SLC4A3, SLC4A4, SLC4A5, SLC4A7, SLC4A8, SLC5A1, SLC5A11, SLC5A3, SLC5A4, SLC5A6, SLC5A7, SLC5A8, SLC6A1, SLC6A12, SLC6A18, SLC6A19, SLC6A2, SLC6A3, SLC6A4, SLC6A5, SLC6A6, SLC7A11, SLC8A1, SLC8A2, SLC8A3, SLC8B1, SLC9A1, SLC9A2, SLC9A3, SLC9A5, SLC9B1, SLC9B2, SLC9C1, SLC9C2, SLCO2B1, SLCO4A1, SLMAP, SLN, SMAD2, SMAD3, SMAD4, SMAD9, SMDT1, SMPD1, SNAP25, SNAPIN, SNCA, SNCB, SNTA1, SNTB1, SNTB2, SNX27, SOD1, SOD2, SOD3, SOS1, SP1, SPARC, SPG7, SPINT2, SPP1, SPTAN1, SPTBN4, SQSTM1, SRC, SRF, SRI, SRR, SST, SSTR2, ST14, STAC, STAC2, STAC3, STAR, STAT3, STAT5B, STC1, STIM1, STIM2, STING1, STK11, STK24, STK39, STOM, STOML1, STOML2, STOML3, STS, STT3B, STUB1, STX1A, STX3, STXBP1, SUMO1, SUOX, SYK, SYN3, SYP, SYT1, SYT2, SYT7, SYVN1, TAC1, TACR1, TACR2, TARDBP, TAT, TAX1BP3, TBC1D24, TBP, TBXA2R, TCAF1, TCAF2, TCIRG1, TERT, TF, TFAP2A, TFR2, TFRC, TG, TGFA, TGFB1, TGFBR1, TGFBR2, TGM2, TGM3, TH, THBD, THBS1, THBS3, THRA, TIMM22, TIMP1, TIMP3, TJP1, TKT, TLR4, TMBIM4, TMBIM6, TMC1, TMC2, TMC3, TMC4, TMC5, TMC6, TMC7, TMC8, TMCO1, TMEM109, TMEM120A, TMEM150C, TMEM163, TMEM165, TMEM175, TMEM266, TMEM37, TMEM38A, TMEM38B, TMEM63A, TMEM63B, TMEM63C, TMEM87A, TMPRSS3, TNF, TNFRSF11B, TNFRSF1A, TNFSF10, TNFSF11, TNNC1, TNNI3, TNNT2, TNR, TOMM40, TOP2A, TP53, TPCN1, TPCN2, TPH1, TPI1, TPM1, TPM2, TPO, TPP1, TPTE, TPTE2, TRAPPC10, TRDN, TRIM21, TRIM28, TRPA1, TRPC1, TRPC3, TRPC4, TRPC4AP, TRPC5, TRPC6, TRPC7, TRPM1, TRPM2, TRPM3, TRPM4, TRPM5, TRPM6, TRPM7, TRPM8, TRPV1, TRPV2, TRPV3, TRPV4, TRPV5, TRPV6, TSC1, TSC2, TSC22D3, TSPO, TTF2, TTN, TTR, TTYH1, TTYH2, TTYH3, TUBA1B, TUBB, TXN, TXNRD2, TYR, TYRP1, UBA52, UBB, UBC, UBE2E3, UBE2I, UBE2L3, UBE3A, UBR4, UCN, UCP1, UCP2, UCP3, UGT1A1, UMOD, UNC79, UNC80, UNG, USH1C, USP2, USP5, UTRN, VAMP2, VCAM1, VCL, VCP, VDAC1, VDAC2, VDAC3, VDR, VEGFA, VHL, VIM, VIP, VIPAS39, VIPR1, VSNL1, VTI1B, VTN, VWF, WEE1, WFS1, WNK1, WNK2, WNK3, WNK4, WT1, WWP1, WWP2, XDH, XIAP, XPNPEP1, XRCC5, YAP1, YES1, YWHAB, YWHAE, YWHAG, YWHAH, YWHAQ, YWHAZ, ZACN, ZDHHC20, ZMPSTE24, ZNF365, ZP3

Column: Table1.xlsx-Mitophagy_Ion_Channel-A2M
Genes (352): ABAT, ABCC1, ACADVL, ACAT1, ACTB, ACTC1, ACTN1, ADAM17, ADCY10, AFG3L2, AGK, AHCY, AHCYL1, AIFM1, AKAP1, AKT1, ALB, ALDH2, ALDOA, ANO6, ANXA1, ANXA2, ANXA5, APAF1, APEX1, APP, ARF1, ASS1, ATM, ATP12A, ATP13A2, ATP1B1, ATP2A2, ATP4A, ATP5F1A, ATP5F1B, ATP5PB, ATP6AP1, ATP6V0D1, ATP6V1A, ATP6V1B2, ATP6V1G1, ATP6V1H, ATP7B, ATP9B, BAK1, BAX, BCKDHA, BCKDHB, BCL2, BCL2L1, BCS1L, BSG, BST2, C1QBP, CA2, CAD, CALR, CALU, CAMK2D, CAMKK2, CANX, CAPN1, CAPN2, CAPNS1, CARS1, CAT, CAV1, CAV2, CBL, CCDC47, CCDC51, CDK1, CDKN2A, CHUK, CKB, CLIC1, CPS1, CPT1A, CPT2, CREB1, CS, CSK, CSNK2A1, CSNK2A2, CSNK2B, CTNNB1, CTSK, CTTN, CUL3, CYCS, CYP20A1, CYP51A1, DCD, DDB1, DDX3X, DNAJA1, DNM1L, DNM2, DNMT1, DPP3, DPYSL2, DRG1, DSG1, DSG2, DSP, EEF1A1, EEF2, EHD1, EIF2AK2, EMD, ENO1, EPHX1, EPRS1, ESYT1, ESYT2, ETFB, EWSR1, F13A1, FARSB, FASN, FECH, FH, FKBP4, FLNA, FLNC, FMR1, FTMT, G6PD, GABARAP, GAPDH, GARS1, GBA1, GCLC, GFAP, GFPT1, GIGYF2, GLS, GLUD1, GLUL, GNA11, GNAS, GNB2, GOPC, GPD1L, GPHN, GPI, GSTP1, HADHA, HAX1, HDAC1, HIF1A, HK2, HMGB1, HPRT1, HRAS, HSD17B10, HSP90AA1, HSP90B1, HSPA1A, HSPA4, HSPA5, HSPA8, HSPA9, HSPB1, HSPD1, HSPG2, HTT, IAPP, IARS1, IDH1, IDH2, IGF1, IMMT, IQGAP1, ITPR2, ITPR3, IVD, JUP, KARS1, KRAS, LAMP2, LAP3, LBR, LDHA, LMNA, LTA4H, MAGED2, MAGT1, MAIP1, MAOA, MAP2K1, MAP4K4, MAPK1, MAPK10, MAPK14, MAPK3, MAPK8, MCU, MIF, MINK1, MTOR, MUC1, MYC, MYH11, MYH9, MYLK, NCS1, NDRG1, NEDD4L, NFE2L2, NFKB1, NLRP3, NME1, NOTCH3, NPPA, NSF, NUP214, NUP93, OCRL, OXSR1, P4HB, PACC1, PARK7, PARP1, PCNA, PDCD6, PDE2A, PDHA1, PDLIM5, PDP1, PEX2, PHB1, PKM, PLCG1, PLSCR1, PLSCR3, PMS2, PNP, POLG, POLR3A, POR, PPARGC1A, PPM1B, PPM1G, PPP2CA, PPP3CA, PPP5C, PRDX6, PRKAA1, PRKAA2, PRKACA, PRKAR1A, PRKAR2A, PRKCD, PRKDC, PRKN, PRMT5, PSMC4, PTEN, PTPN1, PTPN11, RAB5A, RACK1, RANBP2, RELA, RHOA, RIPK1, RIPK3, RPL5, RPS27A, RPS6KA3, SARAF, SARS2, SCD, SCO2, SDHA, SEC61A1, SEC61B, SEC61G, SEC62, SEC63, SHC1, SLC12A2, SLC12A4, SLC12A6, SLC16A1, SLC25A10, SLC25A13, SLC25A3, SLC25A4, SLC31A1, SLC7A11, SMAD2, SMAD3, SNCA, SNTB2, SNX27, SPTAN1, SQSTM1, SRC, STAT3, STIM1, STOM, STOML2, STT3B, STUB1, STXBP1, TARDBP, TBC1D24, TFRC, TGFB1, TGM2, TLR4, TMBIM6, TMEM165, TNF, TOMM40, TP53, TPP1, TRIM21, TRIM28, TRPV4, TSC2, TSPO, TUBA1B, TUBB, TXN, UBA52, UBB, UBC, UBE2E3, UBE2L3, UBR4, UCP1, VCAM1, VCP, VDAC1, VDAC2, VDAC3, VIM, VIPAS39, VTN, WFS1, XIAP, XRCC5, YES1, YWHAB, YWHAE, YWHAG, YWHAH, YWHAZ

Column: Table1.xlsx-DEGs-FCGR3A
Genes (237): ADGRE2, ALDH1A1, ALOX5AP, ALYREF, AMFR, ANG, ANP32B, AP3S1, ARF5, ARHGAP9, ATP8B4, BANF1, BAX, BCL2A1, BLNK, C12orf75, C16orf54, C1QA, C1QB, C1QC, C1S, C5AR1, CCDC170, CCL14, CCR2, CD1E, CD2, CD28, CD3D, CD46, CD52, CD69, CD72, CD74, CEBPD, CFD, CHCHD2, CHIC2, CIAO2B, CLC, CLEC10A, CLEC4A, CMA1, CMTM2, CNN3, COG3, COL15A1, CORO1A, COTL1, CPA3, CRIP2, CRTAM, CSF1R, CSF2RA, CSF2RB, CTNNB1, CTSS, CXCL12, CXCL17, CXCR2, CXCR4, CYP4F3, DAPK3, DDIT4, DEFA1, DHRS9, DPYSL2, DRAP1, EAPP, ECHS1, EIF3G, EIF5A, EPAS1, EPB41L2, EPCAM, EPHX1, ETS1, EVI2B, FAM216B, FBLN5, FCER1G, FCGR2B, FCGR3B, FCN1, FHL2, FLI1, FMO3, FPR3, FXYD1, GAPT, GGTA1, GIMAP2, GLIPR2, GLUL, GNB2, GPR160, GPR171, GPR34, GPR65, GPR82, GSTM5, GZMA, GZMK, HCK, HCST, HLA-DPA1, HLA-DPB1, HLA-DQB1, HLA-DRA, HPGDS, HSP90AB1, HTR2B, ID1, IFI6, IFIT2, IGFBP3, IGFBP6, IGH, IGSF6, IL1R1, IL7R, ISOC2, ITGA4, ITGAM, ITGB2, ITK, JAM3, KLRC3, LAPTM5, LCP1, LDAF1, LILRA6, LST1, LY96, LYN, LYVE1, LYZ, MAN1A1, MAP3K1, MARF1, MAST1, MCOLN1, MFAP4, MGAM, MIF, MNDA, MOB1A, MPEG1, MRPL54, MRPS6, MS4A2, MS4A4A, MS4A7, MSR1, MYC, MZB1, NAIP, NCF2, NKAIN1, NPC2, NRAP, NRSN1, NXPE4, OOSP2, P2RY13, PDGFD, PDK4, PIK3CG, PILRA, PKIB, PLA2G7, PLAC8, PPIB, PPP3R1, PROK2, PROKR2, PSMC3, PSPH, PTGS2, PYCARD, QPCT, RAB8A, RAB8B, RABAC1, RAC2, RGS1, RGS18, RILP, RLN1, RNASE6, RNF166, RPA2, S100A12, S100A4, S100A8, S100A9, S100P, SAMSN1, SCN7A, SCUBE2, SELL, SERPINA1, SIDT1, SIRPB2, SKIC3, SLA, SMAP2, SMS, SNAI2, SNRNP40, SPI1, SPIN1, SRGN, STK17B, STMN2, STT3A, SULT1C4, TCIM, TGFBR2, TLR4, TLR8, TMED2, TMEM256, TNFRSF17, TPSAB1, TPSB2, TRIM22, TSC22D3, TSPAN15, TXNIP, TYROBP, UBE2M, UFD1, UTS2, VAX2, VMO1, VNN2

Column: Table1.xlsx-DEGs-TAS2R13
Genes (147): AADAC, ALKAL2, ANKRD23, ANXA3, ANXA9, ARHGEF3, ARNT2, BCHE, BEX1, BEX2, BEX5, BMPR1B, BNC1, BRINP3, C19orf33, C1orf105, CA9, CBLN2, CC2D2B, CCNB3, CD200, CDH13, CGN, CHL1, CKMT1A, CLDN1, CMKLR2, CNGA1, CPA4, CPNE4, CSDC2, CST6, CXADR, CXCL1, CXCL6, DDR1, DISP1, DKK1, DMKN, DNER, DSC3, EFNB3, ENPP5, EPHA2, EPHB6, ETNPPL, FAM110C, FAM81B, FBXW12, FLRT3, FOXA3, FYB2, GPR22, GRAMD1C, HCN1, HJV, HOOK1, HPR, IER3, IGSF5, IL18, KCNJ3, KCNT2, KCTD14, KDR, KIRREL3, KLK11, LRP2, LRP4, LRRC49, LRRN4, MAL2, MCOLN3, MEDAG, MEIG1, MGARP, MSLN, MSS51, MT-CO3, MT-ND6, MUC16, MYO18B, MYO5B, MYO5C, NALF2, NAP1L2, NEB, NECAP1, NMU, NR3C2, NSG1, NUAK1, OR2F2, OTOGL, PCDHA1, PCDHB9, PCP4, PDZK1IP1, PEX1, PHLPP2, PLEK2, PLK2, PNMA8A, POLR3GL, PPIL1, PPL, PPP1R13L, PRG4, PROCR, PRR15L, PRR9, PTPRZ1, PWWP3B, REST, RNF128, ROR2, RPL38, RSPO1, S100A10, SACK1B, SBSPON, SCAND3, SHISA3, SLC26A9, SLC27A6, SLC28A3, SLC35G3, SLC4A4, SLC51A, SMTNL2, SOD2, SPTSSB, SUCO, SUSD4, SYNPO2L, SYT13, TCEAL2, TMEM176A, TMEM272, TRDN, TUFT1, UNC45B, UPK1B, WIF1, WNT2, WT1, XK

Column: Table1.xlsx-DEGs-FCGR3A_1
Genes (385): AADAC, ADGRE2, ALDH1A1, ALKAL2, ALOX5AP, ALYREF, AMFR, ANG, ANKRD23, ANP32B, ANXA3, ANXA9, AP3S1, ARF5, ARHGAP9, ARHGEF3, ARNT2, ATP8B4, BANF1, BAX, BCHE, BCL2A1, BEX1, BEX2, BEX5, BLNK, BMPR1B, BNC1, BRINP3, C12orf75, C16orf54, C19orf33, C1QA, C1QB, C1QC, C1S, C1orf105, C5AR1, CA9, CBLN2, CC2D2B, CCDC170, CCL14, CCNB3, CCR2, CD1E, CD2, CD200, CD28, CD3D, CD46, CD52, CD69, CD72, CD74, CDH13, CEBPD, CFD, CGN, CHCHD2, CHIC2, CHL1, CIAO2B, CKMT1A, CLC, CLDN1, CLEC10A, CLEC4A, CMA1, CMKLR2, CMTM2, CNGA1, CNN3, COG3, COL15A1, CORO1A, COTL1, CPA3, CPA4, CPNE4, CRIP2, CRTAM, CSDC2, CSF1R, CSF2RA, CSF2RB, CST6, CTNNB1, CTSS, CXADR, CXCL1, CXCL12, CXCL17, CXCL6, CXCR2, CXCR4, CYP4F3, DAPK3, DDIT4, DDR1, DEFA1, DHRS9, DISP1, DKK1, DMKN, DNER, DPYSL2, DRAP1, DSC3, EAPP, ECHS1, EFNB3, EIF3G, EIF5A, ENPP5, EPAS1, EPB41L2, EPCAM, EPHA2, EPHB6, EPHX1, ETNPPL, ETS1, EVI2B, FAM110C, FAM216B, FAM81B, FBLN5, FBXW12, FCER1G, FCGR2B, FCGR3B, FCN1, FHL2, FLI1, FLRT3, FMO3, FOXA3, FPR3, FXYD1, FYB2, GAPT, GGTA1, GIMAP2, GLIPR2, GLUL, GNB2, GPR160, GPR171, GPR22, GPR34, GPR65, GPR82, GRAMD1C, GSTM5, GZMA, GZMK, HCK, HCN1, HCST, HJV, HLA-DPA1, HLA-DPB1, HLA-DQB1, HLA-DRA, HOOK1, HPGDS, HPR, HSP90AB1, HTR2B, ID1, IER3, IFI6, IFIT2, IGFBP3, IGFBP6, IGH, IGSF5, IGSF6, IL18, IL1R1, IL7R, ISOC2, ITGA4, ITGAM, ITGB2, ITK, JAM3, KCNJ3, KCNT2, KCTD14, KDR, KIRREL3, KLK11, KLRC3, LAPTM5, LCP1, LDAF1, LILRA6, LRP2, LRP4, LRRC49, LRRN4, LST1, LY96, LYN, LYVE1, LYZ, MAL2, MAN1A1, MAP3K1, MARF1, MAST1, MCOLN1, MCOLN3, MEDAG, MEIG1, MFAP4, MGAM, MGARP, MIF, MNDA, MOB1A, MPEG1, MRPL54, MRPS6, MS4A2, MS4A4A, MS4A7, MSLN, MSR1, MSS51, MT-CO3, MT-ND6, MUC16, MYC, MYO18B, MYO5B, MYO5C, MZB1, NAIP, NALF2, NAP1L2, NCF2, NEB, NECAP1, NKAIN1, NMU, NPC2, NR3C2, NRAP, NRSN1, NSG1, NUAK1, NXPE4, OOSP2, OR2F2, OTOGL, P2RY13, PCDHA1, PCDHB9, PCP4, PDGFD, PDK4, PDZK1IP1, PEX1, PHLPP2, PIK3CG, PILRA, PKIB, PLA2G7, PLAC8, PLEK2, PLK2, PNMA8A, POLR3GL, PPIB, PPIL1, PPL, PPP1R13L, PPP3R1, PRG4, PROCR, PROK2, PROKR2, PRR15L, PRR9, PSMC3, PSPH, PTGS2, PTPRZ1, PWWP3B, PYCARD, QPCT, RAB8A, RAB8B, RABAC1, RAC2, REST, RGS1, RGS18, RILP, RLN1, RNASE6, RNF128, RNF166, ROR2, RPA2, RPL38, RSPO1, S100A10, S100A12, S100A4, S100A8, S100A9, S100P, SACK1B, SAMSN1, SBSPON, SCAND3, SCN7A, SCUBE2, SELL, SERPINA1, SHISA3, SIDT1, SIRPB2, SKIC3, SLA, SLC26A9, SLC27A6, SLC28A3, SLC35G3, SLC4A4, SLC51A, SMAP2, SMS, SMTNL2, SNAI2, SNRNP40, SOD2, SPI1, SPIN1, SPTSSB, SRGN, STK17B, STMN2, STT3A, SUCO, SULT1C4, SUSD4, SYNPO2L, SYT13, TAS2R13, TCEAL2, TCIM, TGFBR2, TLR4, TLR8, TMED2, TMEM176A, TMEM256, TMEM272, TNFRSF17, TPSAB1, TPSB2, TRDN, TRIM22, TSC22D3, TSPAN15, TUFT1, TXNIP, TYROBP, UBE2M, UFD1, UNC45B, UPK1B, UTS2, VAX2, VMO1, VNN2, WIF1, WNT2, WT1, XK

Column: Table1.xlsx-AFRMICGs-BAX
Genes (8): CTNNB1, DPYSL2, EPHX1, GLUL, GNB2, MIF, MYC, TLR4
